Paper: PMC4725007
Source: Rummagene, which extracts columns of genes from supplementary tables. Genes are given as human symbols even where the study used another organism, and not in the table's order.

Column: mbo006152611st2.docx-0-
Caption: in some cases, it was found to be reproducible across several independent experiments (see **Table S2**)  Summary of virus replication after siRNA-mediated silencing of RNA-binding proteins. Levels of virus replication for each of the three assays used are expressed relative to the nonsilencing control along with corresponding standard deviation across the indicated number of samples. P values were determined by Student’s t test comparing siRNA-treated samples to nonsilencing (NS) control samples. Blue, P ≤ 0.05; pink, P ≤ 0.005; green, P ≤ 0.0005  Table S2, DOCX file, 0.1 MB
Genes (9): RBM3, HNRNPA2B1, YBX1, EIF4B, CSDE1, NUCLEOLIN, HNRNPC, SERBP1, PABPC1

Column: mbo006152611st1.xlsx-Supp_Table_1_txt-Unnamed_2
Caption: unique peptides and spectra for each of the 233 proteins identified, are shown in **Table S1**  Proteins identified by mass spectrometry. Ribonucleoprotein complexes were purified from infected cells using biotinylated antisense oligonucleotides complementary to the dengue viral genome. Mock-infected cell lysates were processed in parallel as negative controls. Proteins in affinity-purified samples were identified by LC-MS/MS. The numbers of unique peptides and spectra identified in three independent experiments are shown. The sum of the numbers of spectra for all three experiments and the ratio of numbers of spectra in infected versus mock-infected samples are indicated. “INF” indicates the ratio for proteins that were present only in infected samples  Table S1, XLSX file, 0.1 MB
Genes (126): NFXL1, RPN1, ESYT1, SRSF1, HM13, FLNB, FLNC, SRPRB, GRSF1, MEPCE, MOV10, AAK1, NSD2, RCC2, HNRNPU, SRC, ZFR, HSPA9, PKP4, GANAB, PRKDC, UPF1, TMCO1, CPSF1, ASNS, RAB1A, EPHA2, CSDE1, NUMA1, DHCR7, CNBP, UBXN4, STT3B, HNRNPL, NONO, ABCD3, NDC1, TXNRD2, SCN2A, TRAM1, ACSL3, SUZ12, DIDO1, RBM3, MYO1B, HNRNPC, H1-0, MOGS, ACSL4, TMA7, HADHB, SND1, HACD2, PCM1, MBOAT7, EIF2A, SSBP1, FUBP3, EP400, ABCD1, NPM1, P3H1, EEF2, FAS, G3BP2, EIF4B, LARP1, RPA1, ADD1, MANF, HNRNPM, ADAM9, PLD1, RRBP1, FLNA, KRT8, AIFM1, EIF3B, HUWE1, BTAF1, ACLY, FADS1, PABPC1, TIAL1, BUB3, PDIA3, ERMP1, EIF3I, NQO1, AKAP1, JAGN1, P4HB, KDM3B, SRRM2, NCEH1, LBR, TJP2, ZMYM2, CHAF1A, RBP2, SRSF7, PRPF19, EDF1, COPA, COPB2, SIN3A, KMT2D, ATXN2, DDX21, NDRG1, KHSRP, EIF3J, SAFB, HACL1, MCM4, WFS1, PRDX4, PLOD1, MT1E, TECR, XRN2, RGS11, FN1, DHX9, UBR4, SRSF3

Column: mBio.01865-15.nxml--Gene_ID
Caption: of twelve candidate host proteins that may be associated with DENV RNA in vivo (**Table 2**)  Proteins found to be associated with DENV RNA by antisense-mediated affinity purification of dengue viral ribonucleoprotein complexes followed by mass spectrometryaExpt 2DENVCSDE1YBX1NCLEIF4BHNRNPCRBM3PABPC1HNRNPA2B1ACTA1CNBPSSBP1SERBP1
Genes (12): SERBP1, CSDE1, NUCLEOLIN, HNRNPC, PABPC1, RBM3, EIF4B, HNRNPA2B1, YBX1, SSBP1, ACTA1, CNBP
